Gene lists read by software from the paper's tables and supplementary files (Rummagene). Names were converted to human gene symbols, whatever the organism studied; row order is not kept.

Genes (8): MYH6, KCNJ2, MYH7, TNNT2, EDF1, RYR2, ATP2A2, GJA1
Column: mmc1.pdf-2-Gene; mmc7.pdf-11-Gene

Paper: PMC12365841
